Paper: PMC7814351
Source: Rummagene, which extracts columns of genes from supplementary tables. Genes are given as human symbols even where the study used another organism, and not in the table's order.

Column: JCB_202002075_TableS1.xlsx-Sheet1-Unnamed_2
Caption: and GTP-locked forms in HEK293 cells (n.b., only selected proximity interactions are shown; see **Table S1**)  lists interactions identified by BioID. Note that SPG15 is called by its official gene name, ZFYVE26  Click here for additional data file
Genes (1627): CEP43, SAP30BP, CLTC, TSR1, SNAP23, SIN3A, SMN2, EEF1D, LSM14B, SCRIB, PRDX2, GSR, TAGLN2, KARS1, GTF2I, GNB1, SAFB, CPNE8, KTN1, TRIR, TUBB4B, PSMD8, RRBP1, ATG2B, ACTN4, CPSF3, UQCRC1, KANK2, PPP2R2D, LARS1, MYO1B, GTF3C5, CEP170, PTBP1, VCL, IGF2R, EFHD1, PDLIM5, EEF1A1, GAPVD1, SUGT1, PCNA, PIK3C2A, STXBP4, LTV1, LMCD1, RPS3, HNRNPK, RPS20, RBM34, CUL4B, SLC25A5, DHX29, TNRC6A, RAP1GDS1, PDCL, DLG5, DENND4A, NUMA1, N4BP1, SPICE1, RPLP2, SF3B3, DHFR, PPP1R13B, HNRNPAB, AHSG, TRIM9, EIF4G3, SIPA1L3, STT3A, RBM15, RAP1GAP2, SRP14, UBAP2L, TRIM36, ASCC3, NCAPH, AHSA1, RSL1D1, R3HCC1L, FHL1, RAN, RELA, ADD3, BCL7A, USO1, MTHFD1, DYNC1LI1, MTA1, HSPA5, EIF4B, KRT10, TSC1, ISOC1, RPF2, LANCL2, CAMKK1, TANGO6, XIAP, LARP4B, NOL9, EPB41L3, GEN1, CARMIL1, CCDC124, PBRM1, CWC15, EIF2AK2, CASP3, POGZ, TWF1, PDCD4, PEAK1, FARP1, ARHGEF12, CHD4, FUS, DNAJC13, FANCI, ETFA, MAGED2, PTPN13, IFT74, SLC3A2, EDC4, HSP90AB1, CCSER2, ASNS, RIF1, DDX10, PRPF3, KLHL26, NUP153, HNRNPLL, SNX3, KIF2A, NUDC, SWAP70, CHMP2B, VARS1, EPB41, CPSF6, HDAC2, NCOA6, SCAF1, ARF6, PPA1, PPP1R9B, SNX6, MACROH2A1, GPHN, CNDP2, ZMYM3, PARK7, EXOC3, CNN2, ARHGAP17, RAF1, CCT4, SPDL1, CTNND1, LTA4H, SPAG5, AGFG1, ERBIN, GTF2E2, ZBTB40, CDKAL1, DBN1, EMD, FTO, ZNF362, LARP1, CAMKK2, G3BP1, CRYBG3, NEK9, HK1, SNRPD3, ARHGAP1, PRDX4, TIPRL, NF2, GNL2, PARD3, GPRIN1, TXNDC12, FMR1, YKT6, WBP11, CAP1, SERBP1, RNF214, PALM2AKAP2, UBB, PPFIBP1, PNISR, KIAA1143, EPPK1, PA2G4, CLINT1, PLIN3, HNRNPA3, CDC25C, CNOT10, CKAP5, EEF1B2, AHCTF1, BCAS3, TRIP13, FAM114A2, PRMT1, RBSN, INPP5F, USP11, RPS6, MTMR6, HSD17B4, AARS1, MYBBP1A, RPL36A, SNW1, MAPKAP1, FAM135A, SHMT2, TARS2, C1orf198, ALDH3A2, PAPOLA, SH2B2, PSMC5, CSRP2, FAM193A, PPP6R3, TUBB, PTPN1, DDX19B, MPHOSPH9, CPD, PARG, MTOR, HNRNPU, ARHGEF1, MRE11, PNN, KIF7, KRT6A, PSPC1, HSPA4, ZYX, GTF3C1, TRPS1, ZNF281, MYL6, FKBP5, HELZ, NCAPG, SEPTIN9, MASTL, RIC8A, UBE2O, PCCA, RAB3GAP2, PDIA3, SNRPE, MARK1, RBBP7, MARCKS, POLR3A, NUCKS1, CNOT12, GGA3, STEEP1, SF3A2, KRT8, RHEB, KIAA1671, LRRFIP1, GIT1, WDR18, GTPBP1, RPL34, PALD1, LARP1B, TBL3, HBS1L, CAMSAP1, SRPRA, LYPLAL1, PSMD12, ZNF207, DNM1L, CHMP7, RPL7A, ACSL3, AFTPH, SEPTIN7, UFC1, TRMT112, RPL13, RPL15, HNRNPD, KRT5, SLC1A5, TPD52, BAZ1A, PSMC2, CIAPIN1, DEPDC1B, PPP4R3A, SPC24, PRIM2, PSIP1, SF1, NOP2, HNRNPL, WDCP, RPS7, UNK, SND1, ABLIM1, CDK16, RABGAP1, LUZP1, RPS2, BLVRA, FUBP3, ABI2, PRIM1, SLC38A1, SNX29, IDH1, ANKRD28, RPL4, TBCE, RPA1, ARID1A, HGS, NACA, PRKAA1, SORBS1, VTI1B, PLCG1, GARS1, BRD4, ENTR1, IPO5, ATP5F1B, ILK, PFN2, COPB2, CDK13, LCP1, UTP4, SART3, TES, EIF4A1, RPAP3, PCNT, DDX17, PLEKHA5, OCRL, RPS6KA2, ZMYND8, NUP50, RDX, CCP110, RAB14, ARL2, ACOT7, RPS23, SCYL3, RPL17, IPO7, BAIAP2L1, TAF9B, TUBGCP3, PSMC3, LIMA1, MOCS2, KIF23, SNX4, TBC1D5, AHNAK, ME2, DDX1, EIF4G2, FNDC3A, PDCD6IP, NME1, IK, GTF2A1, NISCH, KLC1, ECD, AAAS, AIMP2, PHACTR4, YARS1, WDR24, RBM27, PRRC2A, NOPCHAP1, SRSF10, SYAP1, COMMD8, DCTN4, CYLD, CCNK, JPT2, KIF14, TUT4, THRAP3, BRAF, N4BP2, RPS27, MAP7D3, RBM28, AKAP1, ALG13, TFIP11, NSUN2, FAAP20, COBLL1, ABCE1, INA, CIC, BUB3, LAMTOR1, PPP6R1, HSPA1L, THOC3, ZC3H11A, CAST, DNTTIP2, ZBTB33, RPL8, ELP3, WNK1, PRRC2B, DLGAP5, DBNL, PHC3, PPIH, SLAIN2, EIF3M, TTK, RBM33, RPL23, CHAMP1, PLEKHM3, PFKP, PKN1, DCTN1, DGKH, MYO6, ZC3H7B, SKIC2, SRRM1, TCF20, UTRN, CABLES1, ARID2, CAMK1, KMT2D, DCTN2, HECTD1, PPIP5K1, TRAP1, HAUS6, RPS9, PPP1R12A, MTR, ALDH1A2, PIH1D1, CCDC50, EIF4A3, MSRB2, MTCL2, CAMK4, RPS15A, FTSJ3, MSH3, HNRNPA2B1, IGF2BP2, RPL27A, RPL21, CPSF2, ITSN1, PUF60, DIAPH3, ZFYVE16, PRPF40A, YWHAE, GIT2, FBXO5, NUP133, CTTN, SYNCRIP, EML4, TBC1D15, ARFIP1, PHGDH, NUP88, GNL3, DPYSL4, MARS1, CCDC25, EIF2S3, SMC4, CHORDC1, TTLL5, SCIN, NELFCD, MCMBP, ANKRD26, ASF1B, MARCKSL1, KMT2B, PHAX, TRIM24, STIP1, LASP1, LBR, TDRD3, PXN, IRS4, RARS1, RIOK1, PSMC4, MTDH, RPL28, DDX20, AP1B1, TPD52L2, DDX6, DSP, CCDC85C, SMG7, TCOF1, TBC1D4, SHTN1, SRGAP2, CORO7, FLNB, MAD2L2, MOV10, ZNF280C, EIF3D, FIP1L1, HMMR, RCC2, PICALM, VIM, PABPC1, HDAC1, ATP6V1B2, CFL1, SF3A1, TMF1, ELP6, ENAH, ATP1A1, PHF3, YES1, KIF5B, SLFN11, GLRX3, PLEKHA1, UBA1, SEC23IP, RBM17, DDX50, L3MBTL2, ERCC6L, TARDBP, MCM6, CSDE1, HLCS, TJP1, ABCF3, CCDC6, LAS1L, EIF4H, DPYSL3, DST, ABCD3, TP53BP2, DDX42, SMARCA4, TAF7, ZNF518A, PPP1R2, NBR1, SQSTM1, CDK11A, PPP2R5D, CORO1B, ILKAP, RPS4X, RBM14, CBX1, WASF2, ZHX3, FKBP3, GLUD2, TRIP12, HAUS4, TBC1D8, ZNF148, ZNF592, CLCN7, PIK3R4, DNM2, TECR, CLMN, ATG4C, PCNP, ACSL4, LLGL1, IARS2, RTN4, EHBP1, PRRC2C, NPM1, RIPK2, PKN2, RANBP1, GLUD1, ABCF2, DICER1, OBSL1, SPAG1, RAD54L2, NUCLEOLIN, R3HDM2, MAPT, SAP130, RRM2, NAE1, U2SURP, PAICS, TRAF5, VPS13C, RNASEH2A, NHLRC2, MYBL2, BCOR, HRNR, STAU1, UBFD1, RAB11FIP1, JPH1, SLC25A6, NUP98, RPL24, GART, GLE1, ZC3H14, CDCA3, MON2, EFL1, CRKL, SENP6, RPS16, KDM3B, PRR14L, ELAC2, PRDX1, ZFR, BCLAF1, AKAP11, SPART, KIAA1217, CCAR2, STX7, INTS9, CRACD, TUBB2B, USP47, FLOT2, G6PD, KIF1C, CCDC43, TASOR, ANKHD1-EIF4EBP3, DEPDC5, ORC2, POLH, ARFGAP1, THOP1, ANKRD17, RAB18, PANK4, ABCF1, TUFM, SUGP2, DHX9, STRBP, MATR3, DOP1B, BRAP, FARSB, WASHC2A, DIAPH2, H1-2, WDR36, HUWE1, MICAL3, DVL1, CMBL, STAT2, ZFYVE26, SLC4A1AP, SERPINB6, PFAS, ARF1, URI1, RANBP3, SNX5, OFD1, TOP2A, WWOX, PFKM, H2BC3, SZT2, SNX1, SH3GLB1, ADD1, ODF2L, TTF2, TRAPPC8, ABI1, SMPD4, JMY, USP9X, SNX9, VPS50, TBCB, TRIP6, SUB1, SDCBP, TBK1, ACIN1, PPP3CA, IFIT5, C5orf34, GNB4, GPATCH8, PGD, SECISBP2, STK26, KNL1, JPT1, NUP214, PGLS, TCP1, UPF1, CSTB, OGA, SEC24B, PLS1, ZNF638, KNOP1, HNRNPF, SH3GLB2, RFC4, PI4KA, DHX57, VDAC2, EXOSC10, JMJD1C, IRS2, IARS1, PPWD1, ARID3B, NUDT16L1, ZCCHC8, CTPS1, DHPS, AP4E1, DIDO1, KRT1, NONO, GATAD2B, CHERP, CHMP4B, GATAD2A, EIF5B, FLII, FXR1, TAB2, TXN, GCN1, KIF20B, SPEN, WDR44, AAMDC, VAMP4, RPL18A, INTS11, DCAF13, CBX2, STX5, RREB1, SRPK1, RAD50, LYPLA2, KRT18, RUVBL1, MAPRE2, BRIP1, TANC1, VPS13D, ADSS2, CNOT1, STXBP3, VDAC3, KRT9, ERC1, CDC123, CHAF1A, PES1, PC, UCHL1, FARSA, HSPD1, IRAK1, CCT6A, DDX11, TBC1D2B, IQCB1, ZW10, ADAR, WDR59, FKBP8, STAT3, CSTPP1, FERMT2, SUPT6H, CSE1L, NRBF2, CD2AP, EIF5, COIL, AP2B1, MSANTD2, PTGES3, RACK1, ANXA2, H3C7, WDR70, UBE2M, MYH11, DPYSL2, KIF16B, PGRMC2, RAB1B, KIF1B, RUFY1, KHDRBS1, RBBP6, DNAJC11, CEP152, UBA2, RPL9, HSP90B1, ZNF687, FBL, SMCR8, PASK, SMC1A, GLMN, PHF6, GSPT1, RAD21, VBP1, DENND4C, SEH1L, RTEL1, BMS1, GAPDH, SMCHD1, NEDD8, TPR, HSPA9, TUBA1B, BABAM1, LRCH2, GARRE1, HDGFL2, HSPA4L, COPG2, BCORL1, ALB, NELFE, TRAPPC9, HCFC1, LSM14A, ATXN2L, SRCAP, RC3H1, EP400, PHF5A, LIG3, XRCC6, DOCK7, ATAD3A, BBS7, RPS11, CALD1, CBX3, ESF1, EIF2A, PRKAB1, LSM12, FAM171A2, HNRNPH1, CIP2A, MARF1, WDR7, BORCS6, SRSF7, TPM3, CCT2, BCR, EIF3A, PDLIM1, MIA3, SUGP1, COPA, PAK2, TARS1, BRIX1, RPL3, GPATCH1, RBM39, TIMM50, EXOC5, UNC45A, RBM26, RRAGA, BAG3, PCM1, FOXM1, YWHAZ, RSF1, RPS12, MYO9A, USP10, PCBP2, CAMSAP2, EPS15, NUDCD2, DLG1, LIMCH1, PIK3C3, TLN1, RPL22, GCC2, SLC4A7, OLA1, CHD8, L3MBTL3, EIF3G, ISYNA1, RABEP1, SLU7, DIP2A, STAT1, ANK2, PUS7, YY1AP1, HDLBP, HNRNPC, AP3S1, YWHAB, RPTOR, TRIP11, YTHDC2, CHMP5, CDV3, RBM10, PMS1, AP3D1, ESYT2, SRP68, SLC16A1, TTC9C, WDR3, CCDC22, MSTO1, KIF11, RAB21, STK4, RANBP2, BPTF, SUPT16H, SCML2, ELOA, RFX1, INTS14, DCP1A, CCT5, TASOR2, EPS15L1, TFE3, QSER1, POLD1, ATP5PO, PIK3C2B, DHX15, PCMT1, STIM1, ATP6V1A, STAU2, CCNT1, RABL6, EGLN1, TOMM22, SMAP1, NDC1, CDC42BPA, BRCA2, SYNJ2, ACTB, NUP62, USP15, EEF1G, IGF2BP1, MAP1B, PRDX6, NAP1L1, TUBB6, SLC30A6, YEATS2, PCBP1, PLEKHG1, MCM7, NPEPPS, CDK5RAP2, EPRS1, GOLGA3, USP7, EIF3CL, ACOT1, CEP55, GIGYF2, PARP1, APBB1, CSTF2T, C2CD5, SUCLA2, ACLY, DIS3, RPS14, CACTIN, NOL11, PCK2, DTD1, STUB1, EIF5A, DSTN, KPNB1, CNOT11, RNPS1, DYNC1LI2, DOT1L, NPLOC4, AKAP13, PRKDC, GLOD4, SON, NPC1, HNRNPA0, MACO1, TRIP4, MOB3A, USP14, ETF1, CAD, CAPZA1, HNRNPA1, CCT7, GAK, PPID, CEP170B, WIZ, MKI67, MACF1, DNMBP, DYNC1H1, SNRPA1, RAB13, LRRC40, TTC4, RCC1, DNAJC7, PRMT7, DNAJB1, EFTUD2, GTF3C4, FHOD1, STK38, PGAM1, WRNIP1, CSN1S1, WIPI2, RPL11, RPS6KA1, ZMYM4, TET1, ANKS1A, PSMD3, RPL18, CAMK1D, HACD3, CAND1, XRCC5, ATP5F1A, NASP, CNN3, TXNDC9, PCCB, ZC3H15, GOLGB1, SMC5, TFDP1, RALGAPB, CHCHD3, POLDIP2, DHX30, DHX35, HERC5, ICE2, VAMP3, SF3B2, LIG1, MYCBP2, EME2, INF2, TXNDC5, CDK1, PTPN11, WRN, CNTROB, TRIM56, ZMYM2, PSMD4, STX8, IBTK, SNX2, PDAP1, RNGTT, COG7, STK11IP, WRAP73, GNB1L, CDC5L, RAVER1, MPP1, DDX5, AKAP12, MIOS, TTC1, TSC22D4, GAREM1, WDR62, MTMR1, NDRG1, ABR, TRIM25, DDX3X, SAFB2, EPB41L1, ARL13B, POLA1, USP24, ZNF92, ZC3H4, RRM1, MGA, BRCA1, SUMO1, TMPO, ELP4, BOD1L1, LRIF1, MCCC2, RBM20, OTUB1, PPP1R10, ANK3, CPNE1, MAGI1, DDX19A, CHD1, ALDH18A1, ESYT1, ARFGEF3, HSPH1, SACK1G, BIRC6, SMAP2, PDXDC1, PHB1, CEP44, WDR33, PPM1A, SLC25A3, PRKAR2A, DDX21, SYNJ1, CYFIP2, PRDX3, AGTPBP1, CEP350, CTSB, JUP, NF1, CDC23, STRN4, ZNF598, MYO9B, MDC1, EPB41L5, ALS2, GEMIN4, PPIL4, IGBP1, KLC2, SURF4, WAPL, ANLN, CRK, NUP155, ROCK1, INPPL1, H4C11, ITPRID2, FAM117B, PTPN12, ACACA, SCYL2, RBM19, OSBPL11, CMPK1, MPRIP, H2AC8, MRPS11, EDC3, TNIK, ST13, SRSF4, MARK2, ARF4, RAI14, PAK4, UIMC1, ROCK2, TRIM33, AIP, NEDD1, TTC28, SMARCA5, CUX1, LEMD3, EMSY, FAM91A1, SHMT1, STRAP, ERO1A, ZNF318, NNT, TFEB, TFCP2, REPS1, ATXN2, AASDHPPT, VPS13A, MAST4, VAPB, SPTAN1, DDX39B, PPIP5K2, THOC7, SLC25A1, ZMYM6, IGF2BP3, RAB7A, NEBL, NSF, METTL13, POLR2B, HSPA1B, TUBB4A, ARHGAP35, PDZD8, LARP4, SERPINH1, PLPBP, SUMO2, FKBP4, NEK1, EPB41L2, DVL3, GTPBP4, TPP2, MCM4, MCM2, HAUS8, MCM3AP, ARFGAP2, GEMIN5, RPS3A, NOLC1, ILF3, RASAL2, EIF4ENIF1, EXOC4, FN3KRP, PREP, HNRNPR, DRG1, SEC16A, HNRNPM, ATPAF1, POLR2A, SEPTIN2, MCCC1, RPLP0, GMPS, DUT, RBPJ, OSBPL9, SNCA, CAPZB, DDHD2, PLD3, DDX18, GOLGA4, ZDBF2, THOC2, TJP2, RPL6, RAPH1, SBDS, DNAJA1, CEP192, CBL, PEX1, CHD3, VCPIP1, NFRKB, PALLD, TMOD3, PPP2R2A, PLD1, SFPQ, NR3C1, NCOR2, SNAP29, ARPIN-AP3S2, IFT57, RPL10, SEC31A, NUP160, GDI2, MTUS1, GNAS, CACYBP, TPX2, DVL2, QARS1, HSPA8, TAF1, AP3B1, KRT2, PRKAG1, ARHGAP21, NAP1L4, PFKL, ATP2A2, LENG8, TACC3, VAPA, KEAP1, WDR43, CAMSAP3, ARCN1, TP53, KIF15, DCAF7, EIF2S1, HSP90AA1, SRP72, TMEM33, KIF4A, TEKT1, SCAMP1, ASS1, KDM3A, KNTC1, CKB, CC2D1A, RNF213, NUFIP2, ELP1, RPS28, TRIO, VAMP7, MAP4K5, ADNP, SMARCE1, TMEM192, SIPA1L1, MED1, STAM2, THUMPD3, EIF4G1, RBM11, PLS3, RABGAP1L, LIMD1, CAPZA2, DNMT1, FASN, MYO5C, MYO1E, RANGAP1, GTF2F2, ACBD3, FSCN1, CEP97, SYNRG, SSRP1, UBP1, TNRC6B, MAP4, YTHDF2, STMN1, NAT10, STRN3, NUDT5, PEX14, DDX46, EIF3B, RPRD2, LIN54, GSE1, SNRNP200, BBS2, ACACB, TNIP1, KIF1A, LRRC59, GGCT, SRM, FOXK2, CCT3, NR2C2, PDLIM7, NUDT19, RPS8, HDAC5, HPRT1, LDHB, SF3B1, EFHD2, PEF1, SVIL, ZC3HAV1, SARS1, NOP58, RPAP2, RTF1, FNIP1, RUVBL2, PEX5, BAZ1B, GAB1, ANKLE2, PWP2, MRTFB, COPB1, TEX2, RTCB, MSH6, NUP107, CANX, BUB1B, TXNL1, TAF15, PDCD5, NKRF, GATD3, APC, ELAVL1, CSK, SUCLG1, NUMB, SIN3B, ATRX, CCT8, NCOA2, SSR4, LDHA, TP53BP1, DCP1B, H2BC5, CKAP2, WARS1, PPAN-P2RY11, RRAGB, SUPT5H, DIAPH1, SIPA1L2, BAZ2A, PUS1, SSB, PHB2, PRUNE1, MPDZ, DSG2, KCTD3, SRP54, AFG2B, STK24, KMT2A, KHSRP, PABPC4, RAPGEF6, SH3GL1, NAA10, RPL7, MCM3, YLPM1, PIKFYVE, ECPAS, RPL5, XAB2, TUBB2A, PARP14, PSME3, SKA3, SART1, SPAG9, UBAP2, PRKRA, EEF2, LSG1, DNAJA2, TSHZ3, NUP58, AFDN, NBAS, TSC2, EZR, NUP188, FGD6, PAN2, TRIM28, LRBA, GRB2, ARID1B, SIRT2, SULT1A1, MYH9, SKP1, SH3D19, PKM, ZNF451, NCOR1, DARS1, PATL1, ALMS1, AHNAK2, CDC37, PGAM5, TACC1, SLK, XRN1, FGD1, SMC2, CDC73, HP1BP3, RUFY3, XRN2, PDCD11, CORO1C, EPHA2, PTPN23, PDLIM3, TCERG1, NAMPT, MAT2A, MSH2, TOP2B, MAVS, CBS, LMNB1, FLNA, MYO1D, USP5, KRT19, LPP, PRPF8, PFN1, ACOT2, GOLGA5, HM13, TOX4, PPIA, NCK1, CDK2, HSD17B10, PSD3, ENO1, CENPE, GRIP1, KRT14, TCHP, TEX9, UCHL5, OSBPL8, NUDCD3
